Gene lists read by software from the paper's tables and supplementary files (Rummagene). Names were converted to human gene symbols, whatever the organism studied; row order is not kept.

Genes (1560): METTL21A, CCDC89, CDKN1B, PRPF19, KCTD3, GAR1, NUFIP1, STMN1, CCDC15, OR12D2, GREM2, DYRK1B, TANGO6, NHERF1, EEF1A1, SNRNP48, MCU, TOP2B, MATN3, EFTUD2, DIPK2B, RPL39L, EXO1, VASP, JPH3, SLC23A1, RPS23, PTN, SP3, RCN3, BARD1, NUMA1, BOP1, CIP2A, RACGAP1, FITM1, NEMP1, PRR11, CBR1, R3HDM1, SPATA31C1, VARS2, SOX18, ACTN4, NUP54, PLEKHA5, NPR1, CKAP5, PIMREG, TNFRSF10C, LMNB2, ZWILCH, QTGAL, ROCK2, KNTC1, ASB4, TEF, COL18A1, SNRK, CHML, DUT, PKN3, PGM2, CIDEA, FAAP24, AFF1, RMI2, FUBP1, XRCC6, HJURP, PTGER3, HOXB6, TRPC3, FTSJ1, OR2T6, TEDC2, SGO1, NCAPG2, BIRC5, WDR90, LENG8, CBX2, DNM2, RAD51, ARMC1, SMC6, MFSD6L, GDAP2, MIOS, GGH, FOXI3, AMOT, PTTG1, AP2B1, CENPW, MAP3K11, ALOX15B, C18orf54, EXOSC9, LTBP4, PNRC2, ADCY3, FOXRED2, MCM10, IDH2, SNRPD1, SNCAIP, UBE2C, BCAN, HIC1, TTC38, SPAG5, ARHGEF25, TAF5, SLC25A10, H2BC9, TIMM9, MTFR1, SRSF3, MED1, PSMC3IP, NME1, PTMA, ACAT2, DNMT3B, LARGE1, SH2B3, LMNB1, NUP35, INTS7, ADNP, TEX30, CORO2A, MKI67, ABHD3, SPRED1, OSBPL6, ZNF254, H1-10, PAOX, ILF2, ARHGEF17, VCX, FAABTP, ACOT11, CCNA2, SP140, CDC25C, ZFHX4, ARHGAP24, PSRC1, CCNK, TKT, HAUS4, E2F2, TMEM267, CTSV, SHROOM2, AGBL5, ANP32B, FAXC, KPNB1, NRM, SGO2, FZD9, SMARCB1, SMG6, CPSF4L, CYB5R4, EMG1, PRR3, RPL4, CCDC47, FSD1, ERI1, INTS14, DDHD2, ABCC6, SMIM8, ELOVL5, DHX30, IP6K3, PDSS1, ENO1, CNOT1, OR9I1, GSTA2, RIMS2, RFC5, CEP78, ATP2B1, COL15A1, VRK1, FES, BUB1B, FANCB, ERCC6L, RFWD3, ZSCAN5A, MTMR2, FRRS1, HYLS1, SLITRK5, TBX2, CIZ1, BCLAF3, SRRT, POLR2D, MARCKSL1, KMT2E, GMPPB, PLSCR1, DPYD, NR2C2AP, SMYD5, ELMOD3, ARHGAP31, DENND6A, ZFTA, MARK2, MZT1, DKC1, SMYD4, GABPB1, PIAS3, ITGB3BP, PXMP4, MASTL, KATNAL1, RPL9, TEAD4, TYMS, SH3GL1, TRIM24, SMARCC2, SPC25, SLC1A5, TAAR8, AMER1, HFE, DYNC2I2, RPS26, PDLIM7, PRPS2, NAALADL1, CSPG4, GNAI3, RMI1, TEDC1, IRX6, PLP2, GBX2, PRPF8, RBM20, SFXN5, DNAJC9, SLF1, PALB2, RPS4Y1, CUL4B, EMP2, ACTR3, DCTPP1, ZNF611, TUBG1, DHRS2, DTL, TENT5B, TBP, NOP2, ADAMTS2, RSRC2, NUP153, RUMY2, LNP1, GJA3, MBOAT1, NCAPG, NOL12, FAF1, HNRNPK, XKR8, RFC3, BRI3BP, CUL7, HBE1, CENPF, FABP5, RNF31, CENPI, SOX11, CDK2, FOXRED1, RPA4, RPS15A, NUP155, LAS1L, NUP107, CDC42EP1, CHTF8, CDCA3, MYO1C, TOPBP1, PRPF38A, CEP128, TMPRSS13, NBPF14, RPA3, IRF2, MARVELD1, ICE2, PTGER2, S1PR1, TNFRSF19, PLEKHG3, G3BP1, SNRNP40, IL1R1, POGLUT3, MRPS27, POLQ, RASGEF1A, ABCC9, NUP214, COTL1, SIM2, ZBTB39, SNRPC, IRX1, GOT2, HYPK, CLDN20, TMEM174, DTX1, GINS3, INCENP, RBL1, PELP1, UBR7, PHF14, AURKB, CCNI2, THOP1, NAIF1, MTRF1L, SHMT1, KAZALD1, SLIT2, ACP4, SON, LBR, SPHK1, ZNF777, MND1, NARS2, ZNF385B, ZNF22, CHIC1, RIPK4, ABCG1, BAG6, NEIL3, TRIP12, GLE1, FASTKD4, KIAA1549L, DDX18, DHODH, CBR3, GMPS, RNF4, NID2, TEKT4, CDC42EP4, MUSTN1, TAB1, RUNX2, ARHGAP19, RAVER1, LPAR2, EDC4, NCAPD3, MTBP, PGBD1, TRAFD1, R3HCC1, THG1L, SAP130, DLL4, CD109, EFS, MRPL42, OTUD5, TOMM40, SLC25A40, RPL26L1, ACBD3, TMEM71, ALCAM, LPIN2, NUP98, CABIN1, KDM1A, MID1, COL5A3, MED12, CHAF1A, TUBA1C, HIRA, HNRNPH3, TSEN54, CDK15, DTX2, CASP6, KANK1, UBE2S, EIF4EBP3, TMEM207, DCLRE1A, PARPBP, SOCS2, VPS11, POLD1, PPARG, KBTBD4, HMOX1, SAMD4B, SCARF2, GPRIN1, TOB2, GIT1, FIRRM, RPS29, CHD3, FBXL19, APOLD1, MED22, PLPPR4, PHIP, TYRO3, CTDSPL2, ASTN2, TROAP, PITRM1, ZDHHC2, NES, HNRNPAB, GRB10, PYCR3, DDIAS, GPC1, UBE2E3, SEPHS1, FBL, CDH6, UBE2T, NDC80, SRSF1, UNCX, HNRNPH1, BORA, SF3B4, TUBA1B, CNPY4, DHX29, CAPN2, MYO10, FOXD4L4, GNG2, PDS5A, MCM4, HELLS, SSTR1, ABI3, MAZ, NELL1, KCNN2, TRIM47, MZT2A, GJC1, AP2M1, NUCKS1, RAB34, IPO4, ALOXE3, FIGNL1, LRRC8C, RPL7, EZH2, SET, EEIG2, DENND1B, CCDC86, BZW2, MIS12, MAT2A, PTPN9, TRPC5, GMNN, AURKA, TP53I11, FLNA, ERI2, UHRF1, SUPT16H, BUD13, CDC25B, UTS2, GPR52, ATP11C, TMCO4, UGT1A3, OBI1, EPB41L2, INPP5E, TICAM2, COIL, ARRDC4, LAMP3, RHOBTB2, VPS52, C5orf34, FKBP15, NCAPD2, ADAT3, NTN5, ERCC3, FOXN2, MAGEA11, SHQ1, TLNRD1, LRRC45, ABHD17C, KIF23, FANCD2, LRP11, STK11IP, LAP3, RUFY2, CEL, PTPA, ANLN, ID2, PPP2R5D, MCAT, SIMC1, POLA1, POTEF, PRMT5, WNK4, CCRL2, SALL1, SMARCE1, GTF3C5, EZR, ELP5, GIGYF2, CCDC77, GRK6, MNAT1, UBOX5, EIF4EBP1, SLFN11, CCDC13, MTCL2, FAM167A, NCAPH2, GNB1L, DNA2, INPP4B, RPL14, DLGAP5, BRPF1, HMGA1, AMY1A, CNGA3, CENPA, RPS8, AHNAK, RAB38, KRR1, OPRD1, CORO7, SIX4, UBE3D, HSPA4, LARP1, STIL, MAD2L1, TRPM2, EIF3B, FCHO2, PHGDH, HAT1, NABP2, BLMH, HSD17B7, NSD3, RPS27, PRELID3B, HMBS, SEPSECS, NUP93, SLC7A1, CDC42SE1, ZBTB6, WBP11, HGD, MTHFD1, FKBP4, KIF7, BATF3, RPL23, FANCG, EXOSC10, VPS13C, PRKCA, TSTD2, EIF3A, GFOD1, SEC24D, GINS2, CENPN, ATAD3A, ACTL6A, BDNF, ZNF117, KCNK2, DSCC1, ZFP64, HS3ST3A1, PPIL2, RIN2, GBP1, OTULINL, AKAP7, LIG1, GEMIN6, TMEM218, LETM1, HSPE1, IMMP1L, PLK4, MTA2, C2CD5, ATL3, HMGA2, MTNAP1, IP6K1, ACKR5, EWSR1, PIGA, SLC29A4, FANCE, BTBD2, TJP2, CPAP, PAICS, H3-3A, VCAN, OR4A16, EYA2, GART, DDX11, TMSB15B, KCNF1, SETDB1, DGKZ, KIF11, POTEM, TMEM106C, PEG10, PUS7, LCOR, METAP1, CEP131, ANKRD65, USP1, GNB2, RCAN2, SMAP2, CENPK, FSCN1, TTLL12, KCMF1, NR2F2, TIPIN, TACC2, DIAPH3, SMTN, NCOA5, CHAF1B, FOSL1, CDCA5, DHFR, INTS8, IGFLR1, COG4, ILF3, ITPK1, ALDH16A1, SCARA3, IQCC, PKMYT1, CHD1, PAGR1, KIF4A, KCNJ8, G6PD, MAMSTR, GINS4, TSPY1, POLA2, CIMAP3, MFSD12, IBTK, DBF4, CKAP2L, PKD1L1, ALKBH2, CENPM, TUBB6, USP16, SMARCC1, EEPD1, CDC7, RGN, MSN, PERM1, SAFB, CEP83, PDE6G, NDRG2, RBM23, HASPIN, DHX37, PRKCB, SLC19A1, FBXO11, PAK4, MMS22L, FAM111A, SP9, KIF20A, MSH6, CENPE, SEMA4B, MATR3, UNC45A, SBSN, GEMIN7, DIAPH1, TK1, NRAS, FGF5, OIP5, MARK3, DDX20, CEMP1, SNRPF, SH3BP1, BNC2, CRIP1, GRAMD1B, MYO9B, ATRIP, ZNF280D, RPTOR, TIMELESS, PINX1, NUDT11, TUBB, POLR3H, GEMIN2, OSGIN1, NT5DC2, FASN, CHEK1, DDX39B, PMCH, SRRM1, NAPRT, ARL6IP1, TMEFF2, EIF4G2, MCF2L2, FEM1A, DEPDC5, HP1BP3, HMGB1, APCDD1, PSMD11, SEPTIN4, RAB35, POLD2, DEFB108B, TMSB15A, FAM219A, CYFIP1, ARID2, DICER1, FBXO5, FEN1, GIMAP7, PODXL, ARRDC3, ERBIN, ZNF239, BCR, RCC1, MRE11, DNAJB6, GPSM2, PLA2G6, CALML4, NLRP3, BGN, RBM15, ARHGAP32, ASPM, COQ3, DEDD, GPAM, NQO1, PRC1, RAD54L, ARAP1, PLAC9, GDI2, CRYM, CS, METTL3, HMG20A, PCNP, NEK2, CLDN11, TOM1L2, ORC1, DNMT1, VWA8, SEMA6D, EDNRA, TRIM41, ITGB1BP1, IMPDH2, MRPL35, KHDRBS1, KCTD21, ING3, INSC, ZNF680, DBI, PPP1R14B, ZBTB16, MEIS1, AMMECR1, POLR1E, ST3GAL2, DHCR24, PRKDC, ACTR5, PHF19, HROB, FCGR3B, ZNF469, RBMX, TNPO3, CDKN3, PPP3CA, RPS6KA1, RCOR2, MNS1, NETO2, KPNA2, ANKRD52, GRWD1, HAUS8, CMTM5, CEP250, PSMB8, SEMA6B, ADNP2, TTC12, RPA1, SIX1, LCMT2, SEH1L, LRR1, PROSER1, ST6GAL2, RPL23A, CSE1L, NUSAP1, METTL9, NRGN, NSUN6, YES1, PLPP3, PRR16, GATAD2A, APBB1IP, NRP1, TUBA3D, SASS6, ZC3H4, SPAST, MTG2, APOBEC3B, FBXO30, CRYBA1, FKBP2, LDHB, THUMPD1, ANKRD28, DGKD, ZNF579, ZHX1, LMNA, TRIM15, APAF1, CMSS1, PRRC2A, CARD10, SMC2, NUP88, CDCA8, ABCE1, MTF2, ZNF296, CCNB2, CCDC34, ZBED3, ZWINT, PDE7A, LRRC72, RBM10, MCM5, PRR32, FAR1, NOL11, SV2A, IPCEF1, FUS, LPCAT1, SPATA7, HUS1B, HYDIN, STK40, TICRR, TIMCC, SRGAP1, KIFC1, HMGN2, CKS2, ARAP2, CLDN10, CKAP2, ARHGAP11A, SLC5A6, KRTAP10-5, ARL5B, HSPD1, FZD1, FASTKD3, FGF1, TMPO, WASF2, HSPB6, KIF2C, NUP160, PARP2, KARS1, CHERP, LPP, OR8K3, CDK1, ZNF585A, LMAN2L, HECA, PSD4, TRMT5, CCDC18, ID3, LARS2, PBK, NHSL3, ZNF75D, GABPA, PECR, ENPP2, CNP, FER1L5, POLR3G, PAXIP1, CNOT10, HNRNPUL1, EMC10, SNX8, GMFG, EXOC6, PRRX1, POLE, GLI3, MEIS2, GAGE2B, NUP85, MRPL15, NUP43, NOP56, B3GAT1, TRANK1, CORO6, PHETA2, CPM, NUDT1, SUCLG2, RRP7A, AQR, PPP1CC, PRMT3, DOHH, BCORL1, SYDE1, LETM2, MTMR12, CC2D2A, CHSY1, ITCH, TCERG1, SSRP1, MUS81, ARHGAP20, IFT25, RPL10, AUNIP, C17orf78, H4C3, MPP1, DDX23, KCNG1, H2AX, BRCA1, NUF2, ELK4, IRAG1, CNRIP1, MSR1, KIF14, VARS1, PSIP1, CAPZA1, CENPO, MYADML2, CCNE2, CEP41, PCOLCE, SEMA6A, WDR62, CABLES2, CBX3, ID1, EYA3, ZNF775, RPS6KA4, RRP1, IFT122, WASHC1, SNRPA, TAF9, VWA3A, CRHR2, ZNF598, LRFN4, PAQR4, CAVIN3, ARHGDIA, KBTBD7, MAPK8IP2, UNC5B, TEPSIN, TMEM97, KDM3A, BICD1, CDH4, MYBBP1A, GAS2L3, DNAJB5, RPL10A, PLEKHG2, GEM, FUT8, CHTF18, NDE1, HNRNPD, HDAC2, TACC3, RCAN3, SYT2, GPATCH4, KCTD17, ATAT1, PALS1, HNRNPM, MYO19, PFAS, KHSRP, DDX54, GTF3C2, TBC1D1, HDAC7, ZBTB9, CTNNBIP1, STARD8, LRRC3, RAD21L1, PITPNC1, OR4C12, NXT2, PRKD3, TTI1, CBFB, METTL1, AOC3, ORC6, CDKN2C, BCCIP, MCM3, TMEM191C, CSNK1A1L, RNASEH2A, XRCC3, MRPL24, THAP8, TTF2, FOXE3, HNRNPL, TOX2, STAG1, TMEM119, PLEKHO1, SACK1D, SRGAP2, MCM7, NUDT8, CEP192, FOXM1, NRIP1, SPDYE2, TMEM64, SENP3, PYGB, FBXO3, TUBB3, SERPINH1, ASF1B, STX1A, RANBP1, AMDHD2, GET3, NOLC1, RPL22, PCLAF, HDAC6, ATN1, AXL, NDC1, SCN7A, NAP1L3, TMEM204, LINS1, HNRNPA1, TRAIP, IRAK1, ARPIN, MSL2, NSD1, BAALC, FZD6, PPP2R1A, CHRNA2, DVL2, RECQL4, RAD51D, ARNT2, SH3PXD2B, RRM1, ECT2, HLA-DRB4, RPS13, MMUT, XPO1, TRRAP, SRSF2, RFC2, GRPR, ADGRG6, CARM1, TDRD3, DHX38, HAS2, MRPL11, GADD45GIP1, KLHL13, TCEA1, NTMT1, ANKRD9, PDZRN3, DCAF15, HPS1, STAT5A, TMEM39B, CDC45, WNT9B, SENP7, AEBP1, PRIM1, CAD, MCM8, SYT6, PAK1IP1, MDC1, FST, LDB2, COL6A3, OLFML3, CACYBP, OR5AP2, DOP1B, CCNB1, BAZ1B, NEURL1B, ICE1, APCDD1L, MELK, DNAJC22, ZZZ3, PDE8A, CKS1B, NMI, PTGFR, ATXN1L, KIF18A, FBXL3, KHDRBS3, HSD17B10, LIN9, RNPC3, DHX15, SPDL1, CNTROB, FGF12, PLEKHG7, DCK, HMGB3, DHX35, YWHAZ, MTCL1, PRAMEF8, TMEM151B, VWA1, ARL4A, SLAIN2, QTRT2, TXNIP, CXCL12, MTO1, PDS5B, MACIR, ZSCAN29, RNF26, FZD7, UGDH, PATE2, EVI2B, ELOVL6, SBF2, NPM1, RNF40, LILRB1, ZNF518A, NUP188, PRR23C, CCAR2, PHLPP1, BCL6B, HDAC9, PBRM1, CDK5RAP2, RUNX3, ATF1, UTY, WDR55, CTNNAL1, HNRNPUL2, CGB1, MXD3, RTL3, MRGPRF, DLST, MIS18BP1, MRTO4, TRIM28, CDCA2, EXO5, PRPF4, JADE3, ITPRIPL1, PPAT, HMGXB4, TRMT44, DOCK10, EXOSC8, CENPP, ZC3H14, IRAK1BP1, RANBP10, HOXC13, KHNYN, DDX39A, GSDMA, GPBAR1, RPL19, PCDH7, RAP1GDS1, GGCT, ZYX, RPL5, SMC4, DONSON, KIF15, RPLP0, SYT3, BYSL, RASGRP2, RIF1, SLC38A6, BEND6, OXLD1, TCF12, DOK1, ZNF222, ZNF12, DEK, HTRA4, PLK1, SLC38A5, HNRNPA3, POLE2, LSP1, MAVS, GATAD2B, HDAC3, RAD54B, CDCA7, PRKCZ, SLC35A4, MTFP1, PTK2B, GIN1, CRY1, FH, IQGAP3, CLDN23, EPHB2, TRA2B, RFC4, POC1A, RPL36A, TOP2A, ZNF384, RASAL3, EXOSC2, RRM2, FGFR3, SETD1A, PANK4, INTS12, DEAF1, FAM110A, FHIP2A, IGF2BP1, CARD11, HMMR, ANK3, RPS11, CEP85, GBP3, HSPA12A, RXFP4, SPIDR, SEMA7A, NUDT6, TLN2, KIF17, CENPQ, CARD14, HECTD3, DCHS1, IPO11, CELF1, SUPT6H, TPX2, B4GALNT4, DHX16, SEC22C, ST3GAL3, SF3A2, PNP, ENPP1, SSBP3, TSC22D2, RAD9A, MSL1, HSP90AB1, RFX8, ASF1A, MID1IP1, FANCI, MB21D2, CPS1, HAUS1, PPP3CB, POP1, NLGN1, TTK, RAD51AP1, MYCL, SPO11, RPS2, PELI2, FAHD2A, MCUB, CACTIN, DIP2C, KIAA0586, PPARD, SLC6A9, SUOX, ATP10A, DUS3L, RBM25, UVRAG, RPS7, TNC, IFI44L, NPTX1, UNG, BLM, NR1I2, LUC7L, CDH23, KMT2B, TTLL4, AIM2, REEP4, DDI2, C1QTNF6, PLAGL2, GEMIN4, PABPC4, ARHGAP33, CEP55, CSTF2T, SFRP1, HNRNPR, ODF2, HAUS7, MIX23, UCHL5, ARHGAP28, YWHAH, HIRIP3, STIP1, LYPD1, MXRA8, TSPYL5, DROSHA, HNRNPA2B1, DDX51, CTBP2, TBC1D21, E2F7, RBIS, CDC20, CCDC22, RBM14, WDR4, PLEKHA4, SMAGP, DRC7, SRBD1, SNRNP25, KIF22, MTHFD2, BUB1, NMB, ADGRA2, LIG3, MCM6, WRAP53, USP13, CALHM2, TFDP1, GABRB1, CDCA4, PRKCQ, SLC25A45, CRTC2, ZNF318, UBTF, NOD1, PIF1, HMGB2, PDF, CDC25A, CWF19L2, NAV2, ZKSCAN4, TRIP13, LSM5, ABCB10, FBXO44, CLN6, KBTBD8, ANXA3, UQCC2, SFMBT1, TUBB8, RIN1, EDC3, PHB2, LSM3, RPL7A, ATAD2, DLX1, CWF19L1, SYMPK, SMC3, TGFB1I1, OR2T1, HUS1, CLEC2D, RHNO1, SMIM10L2B, AP1S2, MCM2, XRCC5, TSEN15, NONO, ATAD5, TTYH3, ARID3B, CBX1, BAZ1A, ADGRE5, SNRPG, CHMP1A, TMEM81, LMO7, TENT5C
Column: ncomms14995-s2.xlsx-DownSEN-Gene_Symbol
Caption: Supplementary Data 1Differentially expressed genes in senescent versus proliferating cells

Genes (52): TMEM132A, OR2W3, AP1M2, ZNF474, CYP1B1, ADAMTS15, MT1E, SCG2, VKORC1, CXCL2, LRRIQ4, MTHFD2L, CXCL6, CTSS, OCIAD2, ZC3H12A, MTCL1, ADAMTS1, MAP1LC3B, SLC43A3, MED13, CXCL5, TP53I3, MDM2, SRSF6, ELF3, LIPH, FBXL4, AHNAK2, CKB, DEPDC1, LACC1, NEDD4L, KYNU, RGS18, HMMR, H2AZ1, RAC3, KIF5C, NES, CXCL1, SELENOM, SLC6A14, WDSUB1, H2AJ, ADGRV1, COL17A1, PROM1, COLEC12, RGCC, SOCS3, DDAH2
Column: ncomms14995-s6.xlsx-sh2DE_SEN_RNAseq-Gene_Symbol
Caption: Supplementary Data 5Differentially expressed genes and FKPM data for RNA-seq of sh2-H2AFJ versus sh-NoTarget in senescent cells

Paper: PMC5436145 (part 2 of 2)
